Paper: PMC13635402
Source: Rummagene, which extracts columns of genes from supplementary tables. Genes are given as human symbols even where the study used another organism, and not in the table's order.

Column: v1.xml-Table_2-Nearest_gene
Genes (9): FAM180B, SYNGAP1, MLLT10, GATAD2A, SLC39A8, EFNA5, ZNF502, GRIA1, BLK
